Paper: PMC5896757
Source: Rummagene, which extracts columns of genes from supplementary tables. Genes are given as human symbols even where the study used another organism, and not in the table's order.

Column: v1.xml-Table_1-Unnamed_0
Genes (10): ALB, DNAJB1, EHD4, FLOT1, HSP90AA1, HSP90AB1, HSPA8, L1CAM, MSN, TSG101
